Gene lists read by software from the paper's tables and supplementary files (Rummagene). Names were converted to human gene symbols, whatever the organism studied; row order is not kept.

Genes (1227): XG HOXB2 SSR3 ITGA3 ENPP2 EPC1 SLIT2 MDK PCDHB3 FMOD DIO3 ZNF320 PITPNB TAF6L FBLN2 OSGIN1 VGLL4 FGF5 TEAD2 BTG2 SERINC2 LMO7 SEH1L GAS1 PPARGC1A NRIP1 GLUL PNRC2 RANBP2 CCNL1 ITGB3 GCN1 NTM NFKBIA PLEKHA2 RSKR ROCK1 SCARB2 FRY PTPRK EBF1 GABARAPL1 EIF2AK4 GBA1 TMEM59L MMP23B CLIC6 DIPK1A RDH10 ZNF623 KBTBD6 SARAF ATP5PD PGPEP1 LMBR1L GBP5 ETNK1 GOLGA8B TINAGL1 CBLL1 JAKMIP2 PRUNE2 SRPX TMEM150C LAMC1 STX2 GPC1 SUB1 PCMTD1 SDC2 POLI NOTCH1 UBN1 HEPH ERRFI1 ITPR3 SSX2IP PDRG1 GRIN3B AJM1 ERBIN ANTXR1 PLEKHA5 HR ARPC3 EBLN2 COL4A1 PLEKHG4 CHL1 MDGA2 SMPDL3A KAT2B TRPS1 GMPPB C17orf107 XAF1 LPAR4 KCNK2 ZBTB7A ZNG1F GYG2 STOM PRXL2C TXNIP ERAP2 CRIP2 PUS1 RPS4Y1 LRP8 DRP2 NHERF2 C21orf91 CCDC9B AMOTL2 CYP27A1 PTGS2 PVR BASP1 NBPF14 CD40 FOSL2 LAMA5 MYC ARL4C KRT19 L3MBTL1 IRF2BPL ITGA7 CNPY4 RPL29 VCAN C1orf54 SH3GL3 STAMBPL1 ARHGAP23 ADAM22 LOC102724560 CCDC71L ICAM1 TM2D1 ALKBH1 RAF1 SDC4 MOB3C DCT ARL10 RIPK3 CHML NT5C1B GBE1 HAS2 STAT1 CPNE7 KCTD3 GNAI1 VCL TP53I3 ULBP1 SLC1A5 SDCBP TMEM250 EARS2 DISP2 ATP13A2 CNN1 PDE4DIP ITM2C H4C15 SLC2A10 EDA2R COL3A1 SETBP1 FBLL1 NHS SPHK1 SMG9 JAZF1 PLPPR4 PGF IER3IP1 STK32C RAI1 HMGB3 FADS3 SNCAIP ACTG2 FJX1 ACTA2 TMEM65 PLP2 CPED1 MEPCE REM2 MIEN1 RENBP SPATS2L SLC7A2 MYPN MTOR TAFA5 ZFP36L2 ABAT COXFA4 CAT LNPK CYTH3 DYNC1H1 SPECC1 FPR1 KLHL5 SRF PCDHGA4 HMOX1 OAZ2 CCN1 DAG1 PDCD4 CALCOCO2 CDH11 FLI1 ZNF783 UAP1 LEF1 PGRMC1 TBX3 RSPH9 ZSCAN20 MORF4L1 IGFBP4 PLXNA1 SORCS2 USP9Y GALNT18 HEXB CCDC80 NOP9 GRAMD1A MMP14 KLF7 ADAMTS7 SLC14A1 DLX5 GRAMD2B DSEL PCDHGA9 C1R MME MC5R SLC25A36 FIBIN HLA-C FAM13C IFNGR1 IRF2BP2 VARS1 CLK1 DCN FILIP1L ZNF267 CHST3 BOLA2B INO80E CADM1 SELENOP RHOBTB3 SPTBN1 WNT16 PCDHGA6 MTUS1 PPP1R15A SURF6 ARSD MYLIP PXK TIGD6 ASPHD1 WRAP53 COX8A ZNF853 MAST2 RSAD2 FANCE SPIN1 CCDC9 GRAMD4 DENND10 MX2 ACTN1 NTN4 SH3BGRL UBALD2 THNSL2 ACAN GLG1 ADRA1B FMN1 BAMBI TEDC1 SEPTIN2 DCAF12L2 PLXNA4 MAPK8 DDX51 CNTN3 IFI27 KDM8 FMNL2 SF3B1 RAD1 SMOX TRMT61A CBLN2 TGM2 NRK EPHB4 PTPN12 CLDND1 ADAM19 TFAP2B PDE1C SRGAP3 EDC4 BEX1 IFITM3 SIX4 NBPF20 KLHL36 KCNMB4 PLK2 IER2 RPP25 CHI3L1 IGFBP3 SEZ6L2 SGCE SH3BGRL2 RAB11B PIEZO1 ZNF526 GUCY1A2 MYRIP PGM5 MSI2 CMKLR2 ADAMTS2 NCLN SORD CDH10 GSN ZNF594 CCNG1 APBB1IP MAF SCUBE3 DUSP6 SPINT2 HK1 EFNB1 SPCS2 MBP IRX2 PPP1R3C MET ITPRID2 NBAS USP9X MAN1B1 SRSF7 SYNPO2 FZD4 AKNA DENND11 SPEN CIITA RASGRP2 HAS3 IGF2BP1 F12 ZC3H12A LPAR3 TLE2 ZNF14 CNOT2 MMP2 LMOD1 SMOC1 FAM161B PLXDC1 NPIPB6 KCNK1 ACKR3 GLI3 DCUN1D4 GVQW3 PRKDC LEPROT USP46 GULP1 GUCY1B1 NSD1 JMJD6 RIPOR3 IRAK3 KLF2 MYO1E TXNDC5 SDC3 PCDHGA12 EPHA7 PTX3 CHPF BMF CHMP1B DMTF1 CCZ1B ADAM15 SOCS2 STC2 SERPINB1 SERPING1 DSC2 DTWD1 MAP4K4 MIDN PSG1 NAP1L1 ATP6V1C2 PEG10 GANAB ITGBL1 ARHGEF2 RNF122 ASNS ZNF397 MEIS2 MGLL DHRS3 STARD7 FTL TAS1R3 EVI5L CDK1 NAB2 CTPS1 NCALD ADAMTS5 CXCL16 ITGA8 TRIM47 JAM2 GYPC G6PD DDIT3 LASP1NB COL8A2 ATP1A2 CREG1 CHIC2 PHLDB3 SERAC1 RHOB SNX29 INAFM2 TDRD1 SZT2 APPL2 VCAM1 PCDH1 PUS10 CTSC ZNF624 SNX1 DIRAS2 NR4A1 TNXB PPIP5K1 SKP1 STAB2 ZBTB21 KIAA1671 S100A4 SRMS NOP56 TPT1 SUMO2 TMEM41B KATNAL1 MTREX HIC1 SMAD7 BST2 CCNI ACTC1 SYTL2 DAPK1 NPIPA9 RGPD6 FOXC1 UBE2D3 PTMA ID2 MGP TFDP1 COL6A2 SRGAP1 URB1 OPN1SW AVIL PDE1A EEF1A1 TBCB CXCL12 MMD JMJD1C PPP1R16A ENC1 APCDD1 GLDN SEMA3B MAP2K3 AIMP2 IGF1R RHBDF2 IGFBP2 SLC16A7 SRSF11 GPX4 CHRDL2 EBF4 FOSB ARHGEF10 RXFP1 H1-0 TRIM23 CTHRC1 ZNF646 ATF4 VIM FAM20C PTPRF NTRK2 RIDA NOTCH3 ICAM5 MYADM TIA1 MARK3 EPHA2 FAM13B ADRA2A KCTD15 SIK2 CXCL2 MRNIP GDF9 COL18A1 CLEC3B ANKRD50 HS6ST1 EEF1AKMT4 TP53RK RND3 ZC3HAV1L CLDN11 R3HCC1L ALDH2 YPEL5 CCL11 RPE PAMR1 MMP10 MACROH2A2 COL6A1 ZNFX1 MARCKSL1 CYLD EFNA5 ADAMTSL3 TRIM56 CD9 H2BC21 NPR3 PARM1 GPC5 CYYR1 HIGD1A MARCHF7 RAI14 TTN EIF1 ZDHHC18 TMEM98 EXOC4 PCTP IER5L POSTN PDLIM7 PLXDC2 NAPRT SERPINI1 SLC1A3 CCN2 P4HA1 ATP5MG TSPAN2 BTG3 RPS27 PNMA8A SSC5D TMEM97 OSTM1 CASP8 ACAP1 CHN1 RPL22 RPL39 PARP6 KCTD10 DRAP1 GCNT4 EPB41L5 TMEM67 CPSF7 AGPAT4 ATP5ME PBX1 RRAS GMFB TCEAL2 PRSS35 LYNX1 ZNF841 C1orf198 HUWE1 H3-3B COL4A2 DAP CENPU TRNP1 CLN8 AK3 SUMO1 NTNG1 SLC30A1 PIM1 KITLG OTULIN ARRDC3 S100PBP ABCB4 BICC1 KYNU NPTXR BGN THRB ITIH5 PPP6R1 MAP3K8 SLTM CCDC14 MYH9 WEE1 NAP1L2 ZNF597 TTLL12 ABCA13 IRX3 TMX1 STON1 RPS17 ZSCAN31 TMEM218 NEDD4 EXOSC8 APBA2 PALM TNFRSF19 SMURF1 GAS6 CSRNP1 PCDHGA5 PCDH7 ADGRL3 RBMS1 NUP153 TP53INP1 PPP1R14A ATP2A3 PEAR1 LOXL3 FBN2 UQCRB PTPRD BTN3A2 IAH1 PTCH1 ATF7IP2 ITGA1 IER3 MARCHF4 MAP1LC3B BST1 RAB41 F3 MARCHF5 TRAM2 TUBB FMNL1 AHNAK2 CD46 ARHGAP29 GPAT2 EZR NFATC4 MYO1C PALMD CABP1 NRP2 ATP6V1H SMO LRPAP1 ZNF502 A2M NFKBIZ TSPAN4 JCAD RPS3A USP51 WDR81 CAVIN3 PACSIN2 DLC1 IGFBP7 ANKRD42 ZDHHC20 DRC11 POLG HSPA8 ATP10A TMEM255B PRSS23 LRP5 PRCC OLFML3 SLPI DMD PLEKHA6 MZT2B RGS3 HSPD1 IL6 SPATA18 PCDHGB5 CBLB SGIP1 KMT2D TOB2 PCOLCE SHISAL1 SLC11A2 TGS1 FBXL7 PFKFB3 MRPS31 PDXP KDELR2 SEPTIN3 DUOX1 MYBBP1A BACE2 ZNF469 UCHL1 RPS4X TNFSF15 CAVIN2 XXYLT1 SMG1 DUSP1 RCBTB2 FGF7 SPATA13 HNMT STC1 BAALC FNDC1 CCL8 SLC24A3 DOK6 CDIP1 KCNG1 TEP1 RPS27L CD47 PDGFRL OLFM2 EGFL6 QRICH2 CPXM2 F10 ZFAND5 ANXA5 GOLGA4 CAD USP12 COL15A1 TGFBI SLC9A3 LAMA1 CRISPLD2 UGCG CSRP1 NMRK1 ALDOC FOXE1 PANX3 GON4L GRIN2D MYL6B IL12RB2 FBXO30 PARD3B ZNF559 SNED1 CTSZ IGSF10 NRP1 DOCK5 MIER3 NTN1 LBH UPF1 CAMSAP2 TP53I11 PLCL2 PTGFRN NRG1 ANKRD10 SHISA3 SYNGR3 TSC22D1 CRACD ADGRA2 APOLD1 FN1 NIBAN1 GPHRB TPD52L1 CACNA2D3 CBX6 IFT81 MTCH1 CYB561D1 SLC20A2 PCDHGA11 TIAL1 TSHZ2 CEMIP SERTAD2 RBM6 LRP1 PDHB DENND5A RUNX2 SPATC1L CACNA1H RFLNB PCDHGB2 POLD2 PLAU RETREG1 TRIM32 TMEM167B ZNF280D SAC3D1 FHOD3 SEMA4D JRK ADH1B LRFN5 DRAM2 ORMDL1 JUN ETV5 SGCG ZNF281 CCDC68 CDH6 ANKRD35 ZBTB1 TGFBR3L ADA2 SLC36A1 ALYREF HMGB2 SOS1 NKX2-6 ENOX1 TBC1D16 SLC12A7 DECR1 RBFOX3 HTT ANKRD52 LIMS2 MYL9 SHOX2 FRAT2 GPR180 ASB5 STK40 RPS15A NID2 BDH2 ZCCHC24 CFTR ADGRG2 PTPRU SYNE1 TMEM26 KBTBD7 CYB5R4 PKD1 CLK4 SOX4 ABI2 RTL10 ADAM33 FLNC ANO1 SAMD5 KIF5A CDH13 GCC1 FGFR2 MTHFR HSPB1 THY1 MAP3K9 COL14A1 DLST IGFBP5 PDE4D RPL26 PNRC1 HARS2 ECM1 CDH2 USP13 RNF111 SCAMP5 ETS1 HSPG2 HSPB7 TXNRD1 KCNS1 PARP8 PGRMC2 MKX PAPOLA CCN4 BCL2L11 MYO9B MAP1B CHADL NEDD8 PGK1 CDK14 CD74 ADGRL2 FRS2 MMP11 GPR17 TNFRSF10B P3H2 NBEAL2 PRDM2 SGK1 PPL ECH1 C6orf89 EMP3 MGA PRDX6 SULF1 TNRC6A SLC10A1 H1-10 LHX8 GABPB2 ALPL MTCL2 FBN1 PON2 VAMP3 MSTN SCART1 SAR1B POLE2 ROGDI FOS LUM HEATR5A EIF4B GPR78 HCN2 EPSTI1 KCNB1 MFGE8 GJA1 FRMD4A DST TNPO1 COL27A1 ATP2B4 ABI3BP CLGN ATXN1L ARF4 NACC2 ZNF207 EHBP1L1 TAF1D ATP2B1 NLK ELOVL2 RIN2 ALDH3B1 SPRY2 HAPLN1 NCOA3 CDKN1C RPS26 LPIN2 TPST1 MAGED4 TRPV2 BTG1 HSPB8 MTSS1 NEDD4L CELSR2 RPL34 EHD1 PARD6G CNTNAP1 FAT1 YWHAE ZNF354C ITGA6 ISLR UBA52 HCLS1 PCDHAC2 SLC39A5 WSB1 TPD52L2 HECW2 CTNND2 SPIDR RGS2 RELCH PYGB IRAK1 ADAMTS1 MDN1 BRSK1 DOCK3 C19orf25 DPYSL3 TMEM109 ENDOD1 HP1BP3 ABL2 DNMBP MAFB TDRP EPHA3 RNF139 SCRG1 ARID2 TNRC6C MAGOHB TENT5A EGR1 DHX34 IFITM2 DSG2 PITX1 RNF213 METTL9 SMG6 LACTB2 SLITRK1 EYA1 MYSM1 S1PR1 DDIT4 CDX1 BCAM DAZAP1 COL6A6 ATP1B1 GALNT16 GFER UBE2B BIRC6 RAB35 VMP1 PCSK2 SCRN2 DHX40 NGFR ACTN4 ZFP36L1 SORBS2 BANK1 TOR4A LOXL1 GSTM3 C11orf68 RCAN2 NR2F2 TSPYL2 ZXDA ARL6IP5 CASK ADAMTS3 NPDC1 PMPCA TBC1D2 RPL10 PSG11 PIP5K1A AKAP6 FOXP2 G0S2 PLEC KLF6 FBXO32 PTPRB FBXL18 FSTL3 ZNF141 EPB41L4B MPPED2 ANTXR2 ITPKB ERCC6 CPZ MYCBP2 TENM4 BNIP3L CCNG2 DUSP5 HTR7 HMCN1 DDX5 LMO4 AGRN TUBB6 NOMO3 FOXL1 GABBR2 PDGFD TIMP4 LBX2 RAP2A ENTPD3 CXXC5 TNC SEMA6A SDK1 MYH11 IRS1 NR3C2 FLNA TANGO2 ELN CXCL14 COL5A3 ADM2 CSDC2 PLOD2 SCN1A ANKRD33B NACA ST6GAL1 VSTM2L OGDH TMEM87A ATP8B1 PIK3CD SGCB SDHD UFM1 SLC25A22 HLA-DPB1 CNNM3 SLC29A1 ABHD13 RNH1 ADGRD1 KIF27 CPT1A JAG1 SHROOM3 ING2 AHNAK COL12A1 TRAM1 NDN LRIT3 ZNF32 COX6C KCND3 BNIP2 ENTPD1 CSPG4 JADE1 ODC1 JUNB COL6A3 QTRT2 C1S GNL3L PRICKLE4 NAPB
Column: JCMM-24-7563-s001.xlsx-Table_S1_The_RNA_sequencing_an-gene_id
Caption: differentially expressed between p75NTR+ and p75NTR− hPDLSCs in the cluster analysis (Figure 5A; Table **S1**)  Table S1  Click here for additional data file

Genes (1235): SSC5D SERINC2 PGRMC2 MYL6B TNFRSF19 R3HCC1L CHMP1B ZNF841 POLE2 ZC3H12A ZFP36L2 CHPF LRPAP1 MT-ATP6 ELOVL2 VCAM1 NBAS GPC1 GAS6 PFKFB3 PDXP NUP153 SYTL2 CMKLR2 MMP14 KIAA1671 ADGRL3 FGF7 COL12A1 ABI3BP CNTNAP1 SKP1 GABPB2 HMGB3 ATP2B1 SRPX ASNS CCN4 ULBP1 LMBR1L STON1 URB1 PLXNA1 SH3GL3 IER2 SPATA13 GABARAPL1 FN1 KDELR2 GMPPB DAPK1 CSRP1 NAPB ALYREF PDE1C ICAM1 CRISPLD2 LMO4 RFLNA TMEM65 ZNF853 SRSF11 NAP1L2 TMEM109 NPDC1 SYNGR3 RBFOX3 RBM6 SAC3D1 LBH ENTPD3 GAS1 SLC9A3 EHBP1L1 NDN RPL10 PLEC HSPB7 SUB1 CAT JMJD1C DNMBP BST1 TMEM150C TMEM98 SOX4 KLHL5 ZC3HAV1L H3-3B VCAN MYLIP UBA52 DRP2 BICC1 CD74 PLCL2 NBPF20 UBE2B CSRNP1 SMPDL3A PRUNE2 TENM4 NR4A1 TP53INP1 DMD MRNIP TDRD1 CSDC2 C1orf54 DTWD1 STAB2 COL6A1 NCOA3 ARL6IP5 ZNF469 SPIDR MT-CO3 PGM5 DST ZNF502 TAF1D ATF7IP2 SHISAL1 MT-ND1 ITGA1 CDX1 PTPRF CELSR2 SNCAIP PSG11 ASB5 RGS3 ABCB4 GPR17 TSPYL2 IER3 SERPINI1 PON2 CLDN11 CD47 IRF2BPL G6PD C17orf107 ITGA8 NFKBIA LRIT3 CDH13 CPZ EPHA7 MTCL2 MAF DPYSL3 IL6 HSPG2 HAS3 SOCS2 SPINT2 CXXC5 MAP2K3 CXCL16 CYB5R4 DLX5 MAST2 MME HK1 PARM1 PACSIN2 STC1 ARHGAP23 SPEN GRIN2D PLPPR4 RANBP2 XXYLT1 DUOX1 RNF122 FOXP2 JAKMIP2 FRY IGFBP4 EGR1 MAFB MDN1 SCARB2 DRAM2 NEDD4 MMP2 TGM2 MAP1LC3B MTREX SLC30A1 SCUBE3 CDH10 ARRDC3 ZNF207 PTCH1 CDH6 JMJD6 ZFAND5 ITPR3 ZDHHC18 SLC16A7 CCDC9 CHADL FPR1 PLAU H1-10 TP53I3 SLC39A5 MYO1C PTPRD JUN RPSA2 DUSP1 DDX5 GALNT18 CPSF7 ADAM19 MT-ND4L PKD1 APPL2 TMEM255B RPS26 CCN1 WEE1 JADE1 PIEZO1 SLC12A7 NBPF14 NHS RPS3A ZNF559 TSPAN4 EDA2R PTX3 BST2 MYBBP1A COL4A1 CCDC14 TMEM167B MYRIP DOCK5 SSX2IP SARAF SPIN1 PVR HP1BP3 IRS1 PRSS35 KATNAL1 ZNF594 SCART1 NTRK2 FILIP1L SDC4 NMRK1 CNNM3 ADGRL2 APOLD1 ERBIN SLC7A2 MTUS1 SIK2 COX6C RELCH GCN1 LRP1 LNPK CCNG2 CHI3L1 HECW2 COL6A2 CNOT2 IRAK1 DIRAS2 CTHRC1 EPHA2 DUSP5 QTRT2 DDX51 MDK PLEKHA5 TRIM32 OAZ2 CCDC80 TGFBI ANKRD52 POLD2 ZXDA ZSCAN20 KIF27 MBP UQCRB FANCE LRFN5 FADS3 FHOD3 EBF1 MYC PLXDC1 KCNK1 NTN4 CIITA PAMR1 NRG1 WDR81 C1S ABCA13 AMOTL2 PCMTD1 ATXN1L JCAD PSG1 PLEKHA6 CCNG1 XG CXCL14 MTSS1 PUS1 P4HA1 DSG2 YPEL5 THY1 SPRY2 FGF5 TMX1 MOB3C ADGRG2 SF3B1 INAFM2 JRK BNIP2 KITLG PITX1 GPR78 HMCN1 FMNL2 CDH2 EXOSC8 RAB41 EEF1AKMT4 SLC1A5 DHX34 NIBAN1 ST6GAL1 ANTXR1 RPS4Y1 NEDD4L DCAF12L2 EZR GPR180 SAR1B SPATS2L PAPOLA ADAMTS3 PCDHGB5 TGFBR3L OLFML3 FAM13C FBLN2 SH3BGRL TANGO2 NR2F2 ATP1A2 PTPN12 CACNA1H ADAM15 CNN1 RNF139 ACTN4 HCN2 TRPS1 DLST DOK6 ADAM33 ORMDL1 LAMA1 IFI27 TIGD6 PDGFRL UFM1 FBXL7 AGPAT4 ARHGAP29 INO80E CTSZ MYCBP2 ALKBH1 KCTD3 CXCL2 NEDD8 SORD NTNG1 ACTC1 DISP2 FBN1 MYL9 EIF4B DAG1 SNED1 EBF4 EPB41L4B PITPNB LAMC1 BTG2 ANKRD50 UPF1 RNF111 CRIP2 SRMS TSHZ2 CADM1 CLIC6 RSPH9 CASP8 SLC25A22 MYH9 NLK SGCB COL18A1 COL6A3 ITM2C UBN1 FAM13B KCNB1 DMTF1 CCL8 MIER3 ENTPD1 CHL1 ACAN PYGB APCDD1 P3H2 CBX6 PHLDB3 PDLIM7 TRPV2 ZNF141 TAS1R3 BMF FOSL2 ENDOD1 COL15A1 G0S2 GBE1 EVI5L ZBTB1 KCTD15 PALMD H2BC21 RAB11B MIDN YWHAE ZFP36L1 CPXM2 TTN RND3 SOD2 IRX2 RIPOR3 PALM CCDC9B LAMA5 SEMA3B JAG1 PLXDC2 KCTD10 ALDH3B1 PCDHGA5 RHOB BTG1 SNX1 SLC14A1 TFDP1 GPHRB BASP1 GLDN CYB561D1 PGK1 ENPP2 TPD52L2 HIGD1A HOXB2 IER5L HSPA8 NTN1 SNX29 PNRC2 CNPY4 ADRA1B DUSP6 PTPRK TNC TNPO1 PRDX6 COL5A3 SERTAD2 TRMT61A KRT19 STK32C EGFL6 SMG6 HAS2 PGRMC1 FBXL18 ANKRD33B EPSTI1 OTULIN SLC2A10 VARS1 SORBS2 COL14A1 ZNF526 MT-ND4 HCLS1 CLK4 TBC1D2 CRACD POSTN ATP8B1 KCND3 HEATR5A STX2 RBMS1 BTG3 THNSL2 FBXO30 ADGRD1 TNXB SCN1A RPL39 ARL4C LRP8 NACC2 ZNF354C DCN TMEM67 HEPH PCDHGB2 DAZAP1 LPAR4 NOMO3 TAF6L GOLGA8B MC5R SLC29A1 HSPD1 RNF213 TMEM218 TMEM59L FOXL1 SLC25A36 TINAGL1 S1PR1 COXFA4 GSTM3 SLC11A2 LACTB2 NOTCH3 BAALC FZD4 TRNP1 S100PBP TMEM87A PCDHGA9 MYADM IGFBP3 DYNC1H1 TBX3 ITGA6 GON4L CPED1 TMEM41B FOXE1 RAD1 ZDHHC20 CDH11 STAT1 GUCY1A2 GANAB STC2 GYG2 DDIT4 NGFR HS6ST1 ADGRA2 RHBDF2 DHRS3 HSPB8 ADM2 NID2 TMEM26 ACTN1 BAMBI LOXL1 GRAMD1A PARP8 TDRP TXNIP RXFP1 MYH11 JUNB CLGN PTPRU SMURF1 ANKRD35 GNL3L PCDHGA4 CAD LPIN2 HUWE1 RAF1 CXCL12 FMN1 NAPRT RSKR USP12 TNRC6A SELENOP DAP ELN GULP1 COL27A1 FRMD4A HSPB1 MSTN MYO9B RASGRP2 MYPN PRICKLE4 HTR7 TBCB SPCS2 BOLA2B IAH1 PGPEP1 TUBB NPTXR FSTL3 NHERF2 FOS ARPC3 F10 LUM RFLNB NOP56 SUMO1 ARHGEF10 CHN1 ALDH2 EMP3 KCNG1 TRAM1 GBA1 PDE1A SRSF7 COX8A SAMD5 ANKRD10 TMEM97 ARL10 AK3 TGS1 BDH2 TNFSF15 VSTM2L SLPI C6orf89 ABL2 HMGB2 ABHD13 DLC1 HTT FJX1 CTPS1 PDRG1 MAP3K8 RDH10 RGS2 USP9Y ADRA2A POLG SDCBP KCNK2 GPX4 ENOX1 NRK DIO3 NACA TRIM23 PRSS23 COL6A6 THRB NOMO2 MAGOHB PCSK2 C11orf68 ZNF783 FGFR2 SSR3 SGIP1 IGFBP7 MARCKSL1 TIAL1 SGK1 GRAMD2B LMOD1 IGF1R DCUN1D4 DHX40 TP53I11 FNDC1 NPR3 PIK3CD PEAR1 ITIH5 ATF4 SMOX WRAP53 RRAS PTGS2 ABI2 FRAT2 MIEN1 FBLL1 MTHFR FAM20C ABAT BCL2L11 ATP13A2 NR3C2 VCL UBE2D3 CPT1A MT-CO1 CACNA2D3 PLEKHG4 A2M F3 ADAMTS7 ECH1 CTNND2 DIPK1A PLEKHA2 EDC4 PLXNA4 TXNRD1 SLC24A3 RNH1 CDKN1C COL8A2 IGSF10 TSC22D1 MYO1E JAM2 SIX4 ARID2 ZNF14 RUNX2 PDE4DIP SPATA18 BCAM RPS4X ITGB3 CDK14 CLN8 EXOC4 BACE2 SCAMP5 GLI3 GLUL REM2 ROGDI PUS10 ZNF320 FLNA KIF5A MT-CYB TFAP2B METTL9 NFATC4 OSTM1 USP46 RIDA ERRFI1 GBP5 GABBR2 TPT1 OGDH ACAP1 EFNA5 SPTBN1 STOM PANX3 FMOD GALNT16 TRIM56 IFT81 CCNI SGCG MGP SPATC1L BEX1 ZNF281 DOCK3 ARHGEF2 SCRN2 SEH1L NOTCH1 ITGBL1 CAMSAP2 ETNK1 PIP5K1A XAF1 BIRC6 GUCY1B1 ADAMTSL3 ECM1 ISLR PLOD2 ATP6V1C2 IER3IP1 ACTG2 ANO1 LBX2 IFITM2 LRP5 TNRC6C OSGIN1 ZBTB21 COL4A2 BRSK1 PCDH1 TM2D1 HNMT IGFBP5 CBLN2 CDIP1 PDGFD SEZ6L2 CNTN3 RAI1 PIM1 PNMA8A POLI PCDHGA12 PTGFRN KCNMB4 MGLL NTM RCAN2 NRIP1 ODC1 AGRN AHNAK EHD1 ARF4 CYP27A1 ARSD OLFM2 PLK2 SHROOM3 LOXL3 ZNF267 CEMIP RSAD2 CD46 MDGA2 CHRDL2 ANXA5 ALDOC GRAMD4 FBN2 GPAT2 ZBTB7A MRPS31 RHOBTB3 EIF1 ADA2 TSPAN2 IRF2BP2 PBX1 CPNE7 KLHL36 MAPK8 TPD52L1 STAMBPL1 SORCS2 JAZF1 ADH1B DRAP1 SMG1 FLNC ETV5 H4C15 KBTBD6 STARD7 OPN1SW FRS2 VIM CLEC3B VGLL4 CCNL1 ACTA2 CCDC71L PRCC QRICH2 MARK3 CLK1 ERAP2 MKX CHST3 NFKBIZ CREG1 ZNF117 LEF1 SURF6 WSB1 DRC11 MGA CYLD PARP6 SRGAP1 GNAI1 USP13 FIBIN SMAD7 PDHB IRX3 SLC1A3 ADAMTS5 NAP1L1 PGF CDK1 DECR1 SDK1 GJA1 RAI14 SMOC1 SLC20A2 TRAM2 AIMP2 ASPHD1 SPHK1 SULF1 MORF4L1 NRP1 SETBP1 APBB1IP TOB2 IFNGR1 LHX8 SERPINB1 IL12RB2 MAP1B MMP10 AVIL GVQW3 ANTXR2 SCRG1 PRDM2 NBEAL2 CENPU ZNG1F PARD6G ACKR3 RPL34 SLC10A1 ZNF624 KBTBD7 KYNU LEPROT MMD DCT RIPK3 MTCH1 NSD1 CAVIN2 PRXL2C C21orf91 GDF9 TLE2 CABP1 ITGA7 EFNB1 CCN2 F12 ATP2B4 SDHD RPL29 CYTH3 FOSB GLG1 CAVIN3 C19orf25 KCNS1 ADAMTS1 NAB2 PPP6R1 MAGED4 TOR4A MT-ND2 TEDC1 DSEL GMFB AHNAK2 TPST1 EPC1 EPHA3 TIA1 PPARGC1A NKX2-6 MEIS2 HIC1 GYPC MAP3K9 IRAK3 KLF6 CD9 ZNF646 ROCK1 SYNE1 CHIC2 TEP1 MMP23B MX2 TTLL12 UBALD2 SLC36A1 TCEAL2 SEMA6A KLF2 EIF2AK4 RCBTB2 PXK PPP1R16A SHISA3 MAN1B1 SLTM ZNF623 SDC3 KMT2D MZT2B RENBP ETS1 MFGE8 ATP10A PCTP GCNT4 LYNX1 ZSCAN31 IFITM3 HAPLN1 PRKDC CCDC68 AJM1 BNIP3L RPS15A LMO7 EPB41L5 SERAC1 RPS27 SDC2 CYYR1 SH3BGRL2 UAP1 SGCE EYA1 MACROH2A2 CHML GOLGA4 RPL26 ITGA3 RIN2 MTOR MEPCE MSI2 C1orf198 CALCOCO2 SLITRK1 SERPING1 VMP1 PCDHB3 SLIT2 DDIT3 IGF2BP1 ENC1 RETREG1 AKNA PCOLCE DENND10 CBLB HLA-C GSN CBLL1 ATP1B1 HMOX1 HLA-DPB1 RGPD6 CFTR MPPED2 ATP5ME TAFA5 ITPRID2 FAT1 FAM161B COL3A1 MET UCHL1 ANKRD42 SMG9 FOXC1 TBC1D16 MMP11 APBA2 PCDH7 MYSM1 GCC1 SZT2 ZNF597 KLF7 ATP5MG RPS27L WNT16 TP53RK C1R ID2 DENND5A SMO TUBB6 KAT2B PPIP5K1 L3MBTL1 EPHB4 GPC5 BTN3A2 EARS2 RPL22 LIMS2 SRGAP3 MAP4K4 CSPG4 RAB35 PCDHGA6 CCZ1B CASK FMNL1 NRP2 FTL ING2 CD40 ZCCHC24 ATP2A3 NCALD ATP5PD PPP1R15A CLDND1 PARD3B RPP25 USP9X ZNF32 H1-0 ITPKB TEAD2 SYNPO2 NCLN SOS1 RPS17 PDCD4 FBXO32 S100A4 PTPRB HEXB AKAP6 CCL11 PDE4D PEG10 LPAR3 GRIN3B KDM8 ERCC6 LASP1NB TMEM250 GFER TENT5A STK40 PPL NT5C1B RPE SRF PNRC1 PPP1R3C ZNF397 ADAM22 UGCG HARS2 DSC2 ATP6V1H SPECC1 ICAM5 FLI1 SHOX2 CTSC MT-CO2 USP51 PTMA ALPL SEMA4D ZNFX1 ADAMTS2 TNFRSF10B IGFBP2 HR PPP1R14A DENND11 ZNF280D NPIPB6 PCDHAC2 PCDHGA11 BGN EBLN2 NOP9 RAP2A PMPCA EEF1A1 TXNDC5 VAMP3 TIMP4 HFE PLP2 SUMO2 TRIM47 RTL10 BANK1
Column: JCMM-24-7563-s001.xlsx-Table_S1_The_RNA_sequencing_an-gene_name
Caption: differentially expressed between p75NTR+ and p75NTR− hPDLSCs in the cluster analysis (Figure 5A; Table **S1**)  Table S1  Click here for additional data file

Paper: PMC7339167
